Source: Rummagene, which extracts columns of genes from supplementary tables. Genes are given as human symbols even where the study used another organism, and not in the table's order.

Genes (5): TNFRSF11A, HMBS, TNFSF11, TRAP, TNFRSF11B
Column: 223_2010_Article_9418.nxml--Primer
Caption: the manufacturer’s instructions. RNA was measured with the NanoDrop (Nanodrop Technologies, Wilmington, MA). RNA (**1**)  qPCR primers usedPBGDNFATc1DC-STAMPTRAPCathepsin Kc-FmsRANKRANKLOPG

Paper: PMC3021190
